Paper: PMC8958621
Gene lists read by software from the paper's tables and supplementary files (Rummagene). Names were converted to human gene symbols, whatever the organism studied; row order is not kept.

Column: cro-0015-0163.nxml--Mutations_and_copy_number_alterations_for_all_exons
Caption: history included hypertension, diabetes mellitus, and bronchial asthma. His hypertension was controlled with irbesartan **1**  Genes examined using the NCC Oncopanel testALKAKT2BRAFERBB4FGFR2FGFR3NRG1NTRK1NTRK2PDGFRARETROS1
Genes (22): AXL, CHEK2, AXIN1, AKT2, CCND1, ARID2, ALK, APC, ARAF, AKT3, AKT1, ATM, ACTN4, CDKN2A, ARID1A, CDK4, BARD1, BRCA2, BAP1, BRAF, ABL1, BRCA1

Column: cro-0015-0163.nxml--Fusions
Genes (22): CUL3, EZH2, DDR2, FBXW7, EP300, HRAS, IDH1, FGFR1, FGFR2, ENO1, FLT3, GNA11, CTNNB1, CREBBP, CRKL, EGFR, GNAS, FGFR3, FGFR4, GNAQ, ERBB4, ERBB3

Column: cro-0015-0163.nxml--Unnamed_2
Genes (21): MAP2K4, KEAP1, IL7R, KRAS, JAK1, MYC, MTOR, MDM2, JAK3, IGF2, MLH1, MSH2, MAP3K4, MDM4, IDH2, JAK2, MET, MAP3K1, IGF1R, MYCN, KIT

Column: cro-0015-0163.nxml--Unnamed_3
Genes (22): NT5C2, RAC1, NRAS, POLE, PIK3R1, NTRK2, NF1, PIK3R2, PIK3CA, NOTCH1, PDGFRB, PALB2, PTEN, NOTCH2, PTCH1, NRG1, POLD1, NTRK3, NOTCH3, PDGFRA, PBRM1, NTRK1

Column: cro-0015-0163.nxml--Unnamed_4
Genes (15): RB1, TP53, SMARCB1, SMO, STAT3, SMAD4, TSC1, RAD51C, RHOA, SETD2, ROS1, RAC2, SETBP1, RET, VHL

Column: cro-0015-0163.nxml--Unnamed_5
Genes (12): ROS1, FGFR3, ERBB4, NTRK1, RET, ALK, AKT2, FGFR2, NTRK2, NRG1, BRAF, PDGFRA
